Source: Rummagene, which extracts columns of genes from supplementary tables. Genes are given as human symbols even where the study used another organism, and not in the table's order.

Genes (12): DDX23 DDX3X DDX54 DDX59 DDX6 DHX16 DHX30 DHX34 DHX37 DHX9 EIF4A2 EIF4A3
Column: v1.xml-Table_1-Gene

Paper: PMC12055483
